Gene lists read by software from the paper's tables and supplementary files (Rummagene). Names were converted to human gene symbols, whatever the organism studied; row order is not kept.

Genes (69): CRMP1 FRAT2 MT1F RBPMS2 CTSC AXIN2 CAMKV CGNL1 EPCAM DNMT3B SCNN1A L1TD1 NTS GPM6B CXADR KIF1A SPINT2 ST6GAL1 PFAS FABP5 DIAPH2 ACTA1 ALPL LAMA5 GAL APOE DBNDD1 SALL4 RPRM CDCA7 AIF1L MYCN ZSCAN10 ZIC3 CDH3 PROM1 ARID3B JARID2 MARCKSL1 SLC7A3 CKB DSG2 TUBB2B NFE2L3 FGFR3 POU5F1B TENT5B GJA1 DPPA4 SEMA6A MCM3 LIN28B PCNA GLDC CD24 LIN28A KRT8 TNFRSF21 CBX2 MT1G TERF1 MT1H CDH1 GPC4 ZFP42 PODXL PTBP3 SEPHS1 PDPN
Column: oncotarget-08-77041-s002.docx-0-hESC-enriched_genes
Caption: i.e., hADSCs. (B) Heatmap analysis indicated that the expression patterns of 80 hESC-enriched genes (**Supplementary Table 5**)

Genes (83): C1orf198 SH3BGRL3 TIMP3 IGFBP3 COL16A1 PSG5 RFTN1 PRRX1 RECK MFAP5 AXL TLN1 SERPINE1 CAVIN3 IRX3 DAB2 ENPP2 POSTN COL12A1 CRYAB PCOLCE HOXC6 TP53I3 FAP GLIPR1 IGFBP7 TSPO RAB32 PDGFRB EMP3 FBLN5 RPS6KA2 GSTK1 CEBPD ITGA11 THRA LOX BGN SPOCK1 PARVA NUPR1 SRGN KCTD20 SIRPA SELENOM MFAP4 PPME1 GAS6 NDRG1 CD99 MME COMT CYBRD1 ARID5B HTRA1 ALPK2 EFEMP2 EMP1 CSRP1 IGFBP6 RCAN1 COL4A2 S100A16 MYOF DCN RHOBTB3 SH3PXD2A CEMIP COL6A2 FRMD6 GREM1 LPAR1 TRIB3 NFIX HOXC8 COL8A1 OAF KCNK2 CD248 NRP1 MXRA7 KLF2 ITGA5
Column: oncotarget-08-77041-s002.docx-1-hESC-enriched_genes
Caption: i.e., hADSCs. (B) Heatmap analysis indicated that the expression patterns of 80 hESC-enriched genes (**Supplementary Table 5**)

Paper: PMC5652762
